Paper: PMC9618568 (part 30 of 47)
Source: Rummagene, which extracts columns of genes from supplementary tables. Genes are given as human symbols even where the study used another organism, and not in the table's order.

Column: 41467_2022_34255_MOESM6_ESM.xlsx-TAL1-Unnamed_0
Caption: the R package Harmony17 (Fig. 1a, b). Differentially expressed genes were identified (Supplementary Data 1–**3**)  Supplementary Data 3
Genes (2149): CHKA, LATS2, THSD7A, USP53, DISP1, UBE2H, NIBAN2, SRRM2, ZNF682, ZNF737, NDUFAF5, PUM1, ELP4, PFKFB3, TCF4, SALL1, CA10, DNASE1, MYL6, RAB11FIP1, CUBN, SLC35D4, EEF1A1, ACACB, SNTB2, FGF14, AKAP9, ST6GAL1, KCNK13, IKZF2, JAK1, CTNNA3, SMYD3, RASGRP1, VEPH1, ZPLD1, MAPDA, EPM2A, SKI, CAPN8, ABCC5, MYO5B, PROM1, RGN, TNRC6A, UBA6, MYH14, MRPS5, YPEL2, ARK2C, FGFR3, ARFGEF1, IMMP1L, STARD8, ACSL4, GALNT18, STX6, NXN, ZNF493, ARMH4, FREM1, TNS1, SLC4A4, CREB3L2, NPAS2, MBD2, PRICKLE1, CACNA2D3, SAT1, ROBO1, TMEM120B, STX2, LSAMP, PPM1E, MINDY2, TSC22D3, AHCYL1, USP2, PRKCQ, RASA1, SYTL2, CPNE4, ACAD11, BBOX1, HNF1B, TGFBR1, ZNF711, CPS1, ADD3, LIAS, PLEKHA4, MCU, BICDL2, PRKCA, GPATCH2L, TAOK1, HIVEP1, NTRK2, SH3YL1, KLF12, DTNA, TOP6BL, STAT3, PDE3A, GOLGA4, TBC1D22A, MAL2, FUT8, RAPH1, TMEM43, KIF13A, ABAT, URI1, NCOA7, ATP5F1C, HLA-A, COX10, DLG1, DCTN4, DNMT3A, ABCD3, BCL2L1, IGFBP7, FN1, SIM2, ECI2, DNAAF4, TMSB4X, CEP128, RASSF8, CECR2, FOXO1, RNF152, MAN1A1, SLCO3A1, TENM4, BCL2L11, FNDC3A, TMEM72, SSR3, EML4, NR4A3, LAMC1, RGS7, TNFRSF10B, ARHGEF3, TRPM3, DNAJC19, JAZF1, IRS1, AQP2, RCAN3, WWOX, AIDA, KAT2A, CTTNBP2NL, KNG1, IFT172, DOCK10, RETREG1, SNED1, ZMAT1, SPATC1, DOCK7, DYNC1I2, ACTR2, MTHFD2L, SREBF2, PELI2, NDUFB1, CAMSAP2, IRS2, SNX27, TRMT13, ENTREP2, TRIP11, RNPC3, PCDH7, SLC22A15, DCAF8, CSTPP1, CREM, TBC1D24, CASR, ADGRF1, PAM, LAMA4, ZNF559, PLS1, SESTD1, PPP1CB, PGM5, KCNC4, MAP2K3, FAAH2, TMEM45B, TCEA3, WDR44, SLC2A13, ARHGAP18, CTNNAL1, PON2, ERC1, PEAK1, ARPC1B, MAN1C1, SLC4A8, PIAS2, AQP3, CCN2, SKAP1, STRN3, GATA3, TFB1M, PDE1A, DPYD, RASA2, TENT5A, PPARG, CLNK, EXT1, SCD5, PBX1, AHR, CELF6, PAG1, AAK1, CTNND1, PACSIN2, LRRC8C, HIP1, DENND3, LINGO2, PTPRM, EXOC4, DHTKD1, LEPR, ASAP1, MAGI1, TXNIP, SOX5, ZNF331, SCN2A, FAM20A, SPON1, RMDN1, KCTD3, CRB1, LRCH3, UGT2B7, ADAM9, AOPEP, GPR157, ORC4, SESN3, ATXN7, HOGA1, TES, TOX3, SEPTIN10, HOMER1, ZBTB7C, SUSD4, PARP14, LRRC2, AGBL4, RASAL2, ASRGL1, SLC35D1, N4BP2L2, ITGAV, NOS1, GALNT1, SACK1B, NRP1, UTRN, EVA1C, ZEB1, GOLGA8B, CCDC57, FRAS1, DSTN, MAP3K14, RBM25, EPN1, AP1S3, LNX1, CAMK1D, ITM2C, ITSN2, F11, SLC60A1, RPS28, UGCG, SAMD4B, KRIT1, WNK3, ABCC4, ADGRL2, RPH3AL, SMAD7, CCDC148, TSPAN14, ABI3BP, INSR, S100A11, CTSZ, TNFRSF12A, ZNF135, MCCC1, FRY, NDUFA12, SPINT2, B4GALT1, RPS6KA6, L2HGDH, SPP1, FNDC3B, SLC25A29, SHANK2, PLEKHG1, SPATA6L, SLC12A1, APOLD1, PXK, FXYD4, PNISR, RAB3IP, CISD1, SYNDIG1, THSD7B, ATF6, RBMX, MTR, FBXL13, MTUS2, HADHB, DAPK1, HADHA, TEAD1, IFT57, IGF2BP2, IDH2, ALDH1A1, LBR, LPGAT1, SLC25A48, STXBP4, JMJD1C, STAC, CDH20, CAP2, ACOT11, C1orf21, FGF9, CHD1, ARMH1, SYNJ2, MFAP3L, HIPK3, SLC16A10, ANKRD36, AMN, VPS13C, KCNJ3, MAP4K4, PKIB, GLS, AK2, FRMD4A, FBXO34, TMEM47, ZNF697, TNIP1, SIPA1L2, PER2, OSBPL1A, SLC13A1, VPS41, VCAN, ARL13B, SDC2, KAT2B, SELENOO, TGFBR3, PDE4DIP, MRAP2, EPS8L1, TFRC, PCSK6, CHCHD3, LAMA1, GIPC2, TAF2, C1GALT1, GRB10, EFHD1, NR4A2, PTPN11, OSMR, MAML3, IQGAP1, ZNF518A, MCRIP2, HIF1A, DUSP16, FAXDC2, COL8A1, DCDC1, ACTG1, ATP6V0D2, HNRNPA2B1, PDZRN3, GOT1, CAB39, SUGCT, CEMIP2, ITGB3, TMEM51, KANTR, SLC49A4, PGAP1, NUP98, MTHFD1L, SPTLC2, CMTM4, SMURF1, HSPG2, PLXDC2, OSBP2, ARID1B, UPP2, LUC7L3, BACH2, MYH9, ATP13A3, RAD9A, MARVELD2, TNFAIP1, ATP11A, TCF7L2, GLCE, CMC1, NELL1, BICD1, RIMS2, PHLDB2, GPC3, SETBP1, BTBD9, MET, GMPR, IL7, PTMS, NFATC2IP, CEP152, ZNF808, UQCRC2, EBF1, NHS, HKDC1, ACER3, ARHGAP15, CALCRL, IMMT, CD55, HS6ST2, STK38, LYPD6, TMEM87B, SOS2, PGM2L1, UMOD, RNF130, PDXDC1, FRYL, ATP5PF, ABHD17C, MPPED2, GRM1, CLASP1, EHHADH, LIFR, SMOC1, RAI14, ATP1B1, BIN3, KRT19, CPT1A, MTARC2, LIPA, LARGE2, SFI1, MTMR7, DYNC2LI1, CLDN14, PICALM, ZNF274, PLPPR1, CMYA5, SLC26A7, SRSF6, POF1B, CDC42SE2, CLDN1, LIMA1, NBEA, SCNN1G, ATF3, EVC, ARHGAP10, TNRC6B, LAMA3, RLF, MOB1B, FAM13A, DLGAP1, WWTR1, AMMECR1, MYLK, SLC36A4, PDE7B, PAPPA, COL4A4, MTMR3, HLA-B, CDYL, RNF19A, MAEA, ADHFE1, PLSCR1, GRB2, TANC2, LPP, MSI2, GPCPD1, KLF7, PDE7A, SGK2, RIC8B, FAM135A, ABCB1, GNA12, AGAP1, TAX1BP1, LRCH1, CNTN4, RCAN1, PDLIM5, RIN2, SFXN4, UNC13B, PGM1, GIGYF2, MYO1B, ATG7, TCIM, BRINP3, QRSL1, HSPD1, MYO3B, CNNM2, SH3RF1, PTPN4, GCGR, AKAP12, REXO2, CAPS2, FAM169A, RNF145, WDFY3, CBL, SLC5A3, KRT7, CNKSR3, MTMR12, RAVER2, CFTR, CAT, IQCJ-SCHIP1, MT-ND5, STK32A, GLIS3, MIDN, PLCH1, GNGT1, NFYC, ACAT1, MT-ND4L, NPR3, BDH1, TRIM38, HDAC8, MGAT5, VMP1, OSBPL3, NHSL1, SCN3A, ABR, GPM6B, DAB1, SLC60A2, BMERB1, STRBP, RFX7, CHRM3, XRCC5, AMPD3, AGL, GABRB3, CAPZA2, TRIB1, MGP, ZNF385D, ACADM, AKAP1, NRIP1, RELL1, ATP5F1A, ZMYM6, YAP1, CS, CUX1, CTNNBIP1, TAF1D, SLC35B4, ADAMTS1, GTF2F2, ANKRD36C, PAQR7, CHD3, AUTS2, THBS1, AAGAB, CUL1, MYO10, BNC2, PTH2R, GALNT7, ZEB2, SLC16A12, KIF16B, CRYL1, MYRFL, XPR1, RAB10, AFF4, PPARGC1A, GPI, RRAS2, CYFIP2, SLC4A7, MEST, HPRT1, CDK6, PRELID2, TTLL5, PCDH15, SWAP70, ICA1L, RAB27A, FAM149A, RHOA, ATRNL1, WNK1, TLE1, SLC5A12, TOB1, CYTH3, CRIM1, SRGAP2B, MYOF, TNC, HIBCH, PHF21B, SETD3, SULF2, MACF1, PLEKHA1, LDB2, DDX39B, FAM227B, AFAP1, ANKRD26, RANBP3L, STK39, PRCP, PDK4, PTPRD, NEXMIF, FMO4, PIK3C2G, RAP1B, TCF7L1, CDC42, CGNL1, KLHL13, CLYBL, SEC24D, NAV2, FA2H, NEK7, TFPI, FBXW7, SMAD2, ANKRD7, ASAP3, SMARCA2, SIRT5, ARHGEF7, CREBZF, DIAPH1, DNAJC6, NFKBIZ, TACC1, SLC20A2, FYRD1, LARP1, CEP170, ZBTB16, CMTM7, ADGRF5, ZNF655, NPAS3, NRG3, ACSS1, FOCAD, HLTF, VDAC2, MICAL3, OPRM1, RPS6KA2, IGF1R, CD83, DGLUCY, LRP6, DISC1, PSD3, NRXN3, MBP, RBMS3, GPRC5A, SETDB2, PSEN1, ABTB3, SLC2A9, PELI1, TNRC6C, GPD1L, RP1, ZSWIM4, NDUFV3, BTC, MROH7, FGFR1, SNX24, LASP1, EHMT1, FXR1, MSRA, PTMA, STAT1, SORCS1, HSPB1, SCMH1, ZFPM2, ATOSA, BMPR2, YBX3, SYT17, SLC22A3, FLACC1, KCTD16, GLYAT, PCGF5, SORBS1, SLC38A1, C6orf132, DOCK9, PTPN14, UPRT, PLPP1, TAOK3, ZDHHC14, MID1, TASP1, COLEC10, TSC22D1, NCKAP5, NR1H4, GCC2, DDAH1, TNIK, ZBED5, ADCY9, GPC4, SFXN2, ANKRD17, SRSF2, PDPR, NOX4, ADGRL3, SMIM8, KLF3, TMPRSS2, RALGPS1, ARAP2, BBS2, KANSL1L, GABRP, OGDH, PKP4, RARB, MSRB3, FBXO21, BICC1, CELSR1, GRIK2, PTP4A2, DIAPH3, WDFY2, MBOAT2, ATXN10, ZNF385B, NCEH1, PARD3B, DTWD1, ARL4C, ATP5MK, CALD1, AGK, KIF13B, ATP11C, MPDZ, ZNF618, SP140L, MPPE1, NUDT4, SLC43A1, SPATS2, XPO1, RALY, PCDH1, ABCC6, DCDC2, ZNF98, ADAMTS17, KLHL5, ARFGEF2, CHIC2, RUFY3, TMPRSS4, SAMD12, FYTTD1, PROX1, FAM162A, ANXA4, GSTP1, STAG1, KCTD1, DIAPH2, LYN, PLXNA2, AGPAT4, LGALS3, COX6C, FHIT, GOLM2, PAX2, ANO5, LMNA, CMBL, MYO1E, RYR3, ARMC7, SNTB1, SATB2, TOM1L2, NFAT5, DENND4A, BRWD1, RB1, CRIP1, CLK1, CLDN16, NRCAM, FAM110B, SIM1, AMOTL1, ATXN1, USP13, SGSM1, HSD11B2, RCAN2, NAB1, PTPN1, GAD1, NLGN4X, FANK1, NUP214, CADPS2, FGD4, NQO2, SETD2, RAB11A, BIRC3, FAM184A, CXADR, LHFPL3, RNF24, FCHO2, STAT6, ANKRD44, ADAMTS3, HS3ST1, ARRDC3, TUSC3, ARHGAP6, SEPTIN11, GDA, NR4A1, HSPA4L, EPHA4, DSCC1, MALRD1, TG, GSTO2, TMOD3, RBFOX1, FKBP5, AGO2, HIBADH, GLCCI1, SLC16A5, CLIP1, ROBO2, GAS6, ATL2, STUM, PTPRK, CYRIB, ACP3, CPXM2, PPM1K, JUND, GCFC2, VAV3, AP5M1, PPP1R13L, ZNF277, SLC25A16, BKGD, PLEKHA6, DDX17, LDHA, PRLR, GSTA4, LDLRAD4, DRAM1, SIK2, RAP2C, DCLK2, PHIP, GBA2, AHDC1, LRRFIP1, CORO1C, HMGB1, LETMD1, MAGED1, AKAP13, KITLG, PARP8, EPHX2, DEPTOR, ZBTB7A, PRMT2, DLG2, PITPNB, CAMK2D, PTPRG, CABLES1, GCNT2, USP54, TRPM4, PUDP, DPP4, SLC19A2, ARHGAP26, GRIP1, USP9Y, ASB3, CLCNKB, AASDH, ZNF680, MAGI2, DUSP9, TMEM213, TBL1XR1, GALNT14, MUC1, AHCYL2, CFI, SLC2A3, LRRIQ1, SLC6A16, LNPEP, IFT43, FTO, MYO1D, OSBPL9, SKAP2, PLEKHA8, ZNF138, DLC1, ARHGAP32, PPFIA2, CA12, AGPAT3, SOX4, RAPGEF3, MFHAS1, FHIP1A, RPL13, CSNK1D, PAFAH1B1, LIN52, DOCK3, PAX8, BHLHE40, CLDN7, MEIS2, SLC15A1, UBE2D2, CEP112, DST, GMDS, FRK, SH3BP4, GNAQ, SYTL4, CEP63, PCSK5, MVP, CDC42BPB, IQCK, ACSM2A, SDHB, GABRB1, LPXN, ATP1A1, CERS5, EPS15L1, MPP7, AGFG1, TATDN3, GPRC5C, SLC39A8, STAT5B, KLF6, PPFIBP1, BTBD10, ATP1B3, USP25, MCTP2, ETS1, IPCEF1, FIGN, KLHL32, S100A6, EPB41L3, CPPED1, ARHGAP8, CFAP54, ESRRG, CTIF, EDIL3, HRH1, MIPOL1, CMIP, TBX2, DSCAML1, LAMB1, NKTR, TMCC3, WDR72, SAFB2, CADM1, SLC25A33, SEMA3C, PPP1R14C, CD9, TET1, PXDNL, RNF144B, TPK1, ALS2CL, JUN, COL12A1, SPATA17, ARIH1, FXYD2, ATP8B1, TRAPPC9, PRKG1, CPEB2, EGF, TMTC2, CFLAR, KANK1, CLCNKA, TSHZ2, PTCD3, SERINC5, IL4R, RBPMS, KLRD1, IFITM10, ADAMTS16, NABP1, GSAP, FYB2, COL14A1, HSDL2, TRAF3, FGFR2, DOP1B, TTC21B, CAMK2N1, GCNT4, SLC47A1, TMEM150C, SLC25A37, MECOM, MAPK10, PTAR1, RAP1GAP2, GP2, CD44, SLCO4A1, NEBL, NFIA, CRY1, KDM5B, NRK, CLSTN1, ZNF148, KAZN, RNF144A, PLCB4, MTURN, RBBP8, MDM2, ADAM10, KHDRBS1, ARFGAP3, RADX, CTTN, GLG1, SCIN, ACSF2, RERG, ULK4, IFRD1, FAM228B, ZNF528, DMKN, ATP6V1H, CCDC144A, TNFAIP8, EEA1, FANCC, SFRP1, ASTN2, TNFRSF19, INPP4B, BHMT2, GSK3B, BTBD3, ITGB1BP1, EIF3K, RHOBTB3, MTOR, GALNT11, SLC14A2, ACTR3, UACA, SNX9, NIPAL3, ABCA5, ZNF844, THSD4, VPS13B, PALLD, TRMT11, AKAP6, SEPTIN6, ARSJ, EMP1, GLYATL1, PTBP3, PALM, MYL12B, SCGB2B2, NNT, NCOR2, SEMA3B, CRMP1, KLF2, SLC38A11, CA5B, C5AR1, ARHGEF18, MGME1, EAF2, NEDD4, PPDPF, A4GALT, KAT6B, ZNF780B, PRH1, SGCD, DACH1, ACSS3, GNB1, GALNT13, CKMT2, SLC3A1, B3GLCT, RSU1, XYLB, CDKL2, OPCML, PDE1C, SPTLC3, APOO, C11orf65, SUB1, CFAP47, MICU3, UNC5C, TPD52, MAST4, RNF43, FECH, SLC41A2, HDAC4, SMC5, SORBS2, SEMA6A, ERC2, GLRX, EBNA1BP2, SCCPDH, PBX3, SLC8A1, SIL1, ABCC3, FLNB, MALT1, SEPTIN9, PPL, TSPAN1, MOB3B, NEO1, GPD2, LUC7L2, FER, ZFAND5, PTH1R, SUSD1, ROCK2, PRKAA2, PCDH9, PHF20, GUCY1A1, NECTIN2, MSL2, NDFIP2, UST, TNFRSF11B, DBT, MTIF2, EGR1, ITPRID2, VCL, CPLANE1, RPS27, EPCIP, PAH, ST6GALNAC5, RFX2, SLC22A2, CTTNBP2, CACNB2, STK3, GAB2, ITPR2, COL4A3, STXBP5, CLCN5, UGT8, MARCHF1, ZHX3, TRIO, NAA16, PCMTD1, SLIT2, SCN11A, IGSF3, KRT18, DENND2B, SLC44A1, PIGR, CHPT1, CHD9, RAB31, STK32B, NDUFA9, CXCL12, GRAMD1C, NMD3, FOSL2, KTN1, CLK4, FAT4, PRRC2B, URGCP, GALNT3, PAPSS2, TCF25, TINAG, MPZL3, HNRNPDL, MYO19, COL28A1, CSRP2, ARID5B, COX7B, TGFBR2, EPS8, FAM20C, HNRNPLL, WDPCP, SLC35F5, NPEPPS, KCND3, TJP1, C2CD5, ATP6V0E1, SHPRH, RNF10, TFAP2B, MED13L, CNN3, KCNT2, LPIN1, CPAMD8, ITPKB, BTG1, LTBP1, PHACTR1, OGDHL, ZBTB8A, CRLS1, LHFPL6, PARP4, ACSM2B, DNAH5, PBX4, LRP1B, PGAP6, DOCK5, ACSL3, SMTNL2, COP1, DICER1, ZBTB38, SNAP25, CLUH, PRKCI, MPHOSPH9, LARP4, SRSF1, EXOC6, RELB, THRB, AK3, AMFR, COL25A1, RAPGEF5, MTX2, SLC16A7, SRSF10, CHP1, TAPBP, SYNE1, GNAI1, SH3GL2, PITPNM2, AFG3L2, CAST, PRDM16, IL18, NPC1, DGKH, CDHR3, ANK2, GPR173, ESYT2, RNF213, EPAS1, GALNT17, MERTK, PNN, BMP6, DMTF1, HMBOX1, MYO6, MBD6, INPP5J, PKNOX2, RCOR3, PLOD2, HGSNAT, FHL2, PLIN5, ZNF83, LPIN2, WFDC2, NT5C2, PLG, KPNA1, PAK2, SEMA6D, KALRN, RTN4, FAT1, DDX60L, LAPTM4B, MRS2, MADD, TCAIM, MGST1, NDUFS4, FILIP1L, ACTB, CMSS1, RORA, ZNF704, GRB7, ARMCX4, LIPH, PYGB, CEP95, MRPS6, UBR3, SHISA9, MRRF, USP31, ZMYND8, ATP9A, RC3H1, TMEM207, VTCN1, TMEM232, CALCR, TRAK2, ARL15, KMT2A, MAPK4, ETV6, INTS6, CLIC4, ARHGEF10, SH3D19, SCN7A, SORCS3, UBR1, SIPA1L3, UQCRH, PITPNC1, SH3TC1, SLC15A2, RGS6, TEX2, AVIL, TLN2, PRAG1, RNF150, GPR132, NMNAT3, HIVEP2, ATP2B1, XKR6, NTM, NTN4, UBAP1, STOX1, ABO, KLHL24, TENM1, TMEM132C, NINL, ITGA3, CABP1, GNG12, MTSS1, C16orf89, ARHGEF16, IDH1, MACC1, TSPAN33, MCF2L, PROSER2, SPAG1, CIRBP, NDUFS1, SEL1L3, FASTKD2, DOCK4, PFKFB2, VSIG10, PRICKLE2, ARHGEF12, RPS29, STIM1, TPM4, CPEB4, TSHZ1, TMX2, TMEM161B, PTPN21, ANXA1, MAST2, TRA2A, CABCOCO1, TMTC1, THEM4, CDC42BPA, PHF8, KSR2, TWSG1, TMEM52B, GNA13, FNBP1, EIF2AK3, NAAA, MRTFA, SLC16A9, KIZ, TDRD3, PLEC, EML1, CDR2, NME7, RCL1, NLGN4Y, RIPOR1, AKT2, RALA, FAM13B, PCCA, ANKRD36B, TGFB2, RIMKLB, CSNK1A1, SLPI, SCML1, SLC7A6, UBR4, KCNIP4, ATP6V0C, AFF1, SBNO2, MBNL2, TMEM163, TSPAN9, KIDINS220, CCND2, FMNL2, CLDN10, ZNF676, PHC2, WIPF1, UBE3C, CHST11, ZNF433, BMPR1B, STS, LYPLAL1, DMGDH, OBSL1, TMEM63A, PPP5C, SLC17A1, TNFRSF21, SDK1, DECR1, ARRDC1, ESRRB, TSPAN7, GPR137B, DYNC2H1, LRRC8D, VEGFA, NT5DC1, PDE8A, TUBB6, CSRNP3, VAMP2, WSB1, CTBS, CTNNA1, PAQR5, LIMK2, ALDH1L1, PDGFC, SEMA4A, STX12, RASAL1, ST3GAL6, CNTN1, PDE3B, PCK1, ANO10, SLC7A1, NFATC2, FBXL4, CALM2, IL1RAPL2, KIAA1958, SLC25A4, AHNAK, PHACTR4, CRYBG1, GFPT1, ZC2HC1A, ANAPC16, TRIM24, PTGER3, NDRG2, RGS12, ADGRV1, ANXA3, PDE10A, NNMT, TSPAN5, SUCLG1, BAG4, WNK4, MAPKBP1, VAV2, SLC18B1, CCNB1IP1, NIPSNAP2, KCTD12, NEK11, S100A2, COX5A, ACOT9, ZC3HAV1, OXCT1, SKIL, COL6A1, RPS6KA3, ARL6IP6, YLPM1, RPS12, ZNF684, SLC25A27, EIF4G3, FSTL1, ITFG2, FAM133B, KLF15, HYCC2, KRAS, HERPUD1, CIBAR1, RBM14, MITF, EHD4, CLDN4, TANC1, COQ9, ITGB8, MLLT10, MAP3K1, RUSC2, ANXA2, PPP1R9A, ESR2, ICA1, LRRK2, WAC, WLS, OXNAD1, TBC1D4, FYB1, ZNRF1, ANTXR1, MME, TNFSF10, MACROD2, MNS1, HLF, PAPPA2, DUSP6, SPRED1, CDCP1, ELOVL6, TACSTD2, DEFB1, TJP2, FAM171A1, TMC4, TMEM65, CCDC178, CCND3, RHPN2, ZSWIM6, SLC12A2, MESD, NLGN1, NAPB, BAZ1A, ARPC2, NEDD9, PTPN9, STOX2, GIPC1, LARGE1, ANXA11, WEE1, MAP2K6, CDKAL1, ETS2, PBLD, TMEM164, PDXK, MEI4, TTC7A, PRXL2A, FSTL4, ALDH2, ETV5, EFEMP1, PACS1, SAMD4A, TTC14, CYTIP, TMEM38B, STK33, TOP1, ETV1, MED14, AEBP2, S100A10, IFT88, PIK3R3, EFHC1, RTN4IP1, ATF7IP2, GNAS, PMEPA1, ZNF420, ZNF804B, BCAS3, MCEE, PPP2R2B, MAML2, GGA2, KCNN3, SLC38A9, FBXL7, FGD6, DZIP1, ZFAND6, SLC25A12, CSGALNACT1, BICDL1, SRGAP1, NTN1, SPATS2L, GABBR1, SYT16, CYP7B1, ELF3, CYB5A, TIMP3, DAAM1, ATP2B4, LMO7, CHCHD10, RASD1, SLC9A3, AK4, ATP6V0A4, AP3B1, FARP1, GATAD2A, CSNK2A1, HS6ST1, STIM2, PRPSAP1, NFKBIA, KDM2B, DENND4C, PIK3R1, PCLO, KIF26B, COL4A2, SLC43A2, CCDC66, NALF1, KCNIP3, GNG7, YWHAZ, MICU1, ALDH3A2, NDUFV1, KATNAL1, RAP1GAP, NF1, AFG1L, MMP7, IGF2R, MEF2C, TSPAN8, TFEB, PPP4R1, ESRRA, C12orf75, SMAD3, ADAMTSL3, CDH9, SLMAP, CD24, MLF1, PTPRJ, AASS, PARVA, KRABD2, NR3C1, EZR, RBMS2, PPARA, PDLIM1, LRBA, PRKN, EHBP1, KIFC3, FAM53B, SYNE2, PLCL1, HNF4G, GNE, ARHGAP42, NUMB, PFKP, RASSF3, CDH1, ITGA2, SNX10, ZNF438, SRGAP3, PDE5A, PDE4D, KATNIP, MAGI3, ACADL, PTBP2, LAPTM4A, MGAM, HPN, ADAMTS9, SUCLG2, SDHA, TAGLN2, APBB2, MYH10, EYA3, ZFP36L1, KCNQ1, GRB14, LEKR1, MYO9B, TP53BP2, PALM2AKAP2, CLMN, CEP70, SLC2A11, VDAC1, ITGB5, CCSER1, ZC3H6, COL5A2, ASXL3, HUNK, KCNJ1, SULF1, SEMA4B, CPEB3, RBBP6, MCTP1, ANK3, IL36R, CELF2, SLC2A12, LPL, SLC13A3, CNIH3, CRADD, FOXO3, TBC1D8B, KCP, MBOAT1, PADI2, KLHL29, MAP3K7CL, ATP5MG, FN3K, NAIP, GPR155, KCNMA1, CAPN1, RAB11FIP3, MSN, SLIT3, PKHD1, TRERF1, AIF1L, TRPC6, CAMSAP1, PTPN12, IMPA2, TM4SF1, AHI1, TMEM178B, ID2, EIF5, SGMS1, FBXL2, CTSD, MTFR1L, SLC16A4, PRKD1, ERICH1, SGIP1, CACNB4, REL, WIPF2, UXS1, TMEM116, FASTKD1, TLE4, IFT80, MPC1, ACTN4, MAD1L1, OSBPL10, ACSL1, PKD2, DENND1A, NFX1, BCAM, RALYL, VPS37B, ARHGEF38, GPAT3, MGLL, PRKAR1B, DDB1, HIP1R, NOS1AP, AKAP7, KIAA0232, ADCY6, BCKDHB, CD2AP, ZDHHC13, ERBB4, LAMC2, CPM, EPB41L4B, SEMA5A, THBS4, IL1RAPL1, TRMT9B, SMARCC1, RNF212, TRIM56, BCAS1, PRKX, NPY1R, SERPINA5, ERO1B, PREPL, CDH3, ME3, SLC7A8, UPP1, ALDH6A1, FHOD3, CLU, MFF, STRN, CRACDL, LDHB, PDE8B, TLE2, SH2D3A, SLC9A9, CDH6, SHTN1, ZNF609, TNFAIP2, ITPR1, GAREM1, PISD, SHB, ZRANB2, SSH2, NAMPT, ITPR3, CMC2, TMEM171, HADH, HDAC7, CCNH, MRPS25, USP24, SGMS2, IFNAR2, USP6NL, ETFDH, GPATCH2, FOXP2, PHACTR3, ELF1, TPM1, GOLGA8A, SORL1, XKR4, KHDRBS3, ADIRF, TTC28, GADD45A, TMBIM6, ELK4, MTCL1, SULT1C2, ISYNA1, SPIDR, HYDIN, NBEAL2, RHOB, LRRFIP2, LTBP2, B4GALT5, GHR, FARP2, DHX9, B4GALT6, ST14, COL27A1, RAD51B, PIP5K1B, SYT10, SCP2, ARHGAP29, HSD17B4, ENAH, TIPARP, BTBD7, ZXDC, POU5F1, NCOA1, EPS8L2, VWA8, BAIAP2L1, SCAP, NDUFAF6, CTDSPL, EPM2AIP1, PANK1, RDH10, MAP4, TRPS1, ARFGEF3, RANBP17, STPG2, PPM1B, ALDOB, RRAGD, LRP2, GPC5, IVNS1ABP, TOX, KCTD8, CLIP4, DENND5B, RNF217, RBM20, AUH, MTAP, ITGB1, KLF9, DNAJC11, KCNMB2, ACTN1, SLC45A4, ICE1, ZFAT, SSBP2, BARX2, PLCL2, CACNA1D, TRPC1, CFAP70, ADGRG6, SPATA6, RALGPS2, BACH1, HIVEP3, ENOX1, PXN, PPM1L, RHEX, CREB5, ITGB6, MTMR2, RBM12B, MAP2, TRPM7, OTUD7B, MDH1, KLF5, CKB, LAMP1, PHACTR2, VEGFB, LPAR1, SASH1, XPA, KIRREL1, DNHD1, KATNAL2
